Paper: PMC12462992
Gene lists read by software from the paper's tables and supplementary files (Rummagene). Names were converted to human gene symbols, whatever the organism studied; row order is not kept.

Column: ADVS-12-e15923-s001.docx-2-Gene
Genes (8): ACAN, BGLAP, GAPDH, RUNX2, SCX, SOX9, SPP1, TNMD
